Source: Rummagene, which extracts columns of genes from supplementary tables. Genes are given as human symbols even where the study used another organism, and not in the table's order.

Genes (5): CDH1, NECTIN3, HAMP, CALM3, NECTIN2
Column: 1471-2156-10-50-S4.xls-Polymorphisms-gene
Caption: Sequence analyses were based on the provisional reference sequences obtained from NCBI [**4**]  Additional file 4Polymorphisms. Summary of polymorphisms identified by comparative sequencing including polymorphism name, accession number and sequence information for 200 nucleotides surrounding the polymorphism  Click here for file

Genes (15): ZNF418, CDH1, HAMP, PEPD, NECTIN2, BCAT2, TNNI3, CAPN12, BCKDHA, CACNG6, NOVA2, CALM3, ZNF579, ERCC1, FXYD5
Column: 1471-2156-10-50-S1.xls-Marker_Positions-closest_annotated_locus_in_Btau4_0
Caption: Based on the positional information derived from the previously mentioned QTL regions identified by [5,7,**1**]  Additional file 1Marker table. Summary of marker information including marker name, intervals, number of alleles, polymorphism information content, position of markers in own linkage map and in published linkage and RH maps and position in the bovine whole genome assemblies NCBI Build3.1 [GenBank: CM000194.3] and Btau4.0 [GenBank: NC_007316.3] as well as comparative position in the human whole genome assembly HSA36.3. Markers of intervals with marker spacing set to small values greater than zero are indicated by *. For some markers no accession number was available, therefore references for sequence information are given [5,53]. The polymorphism information content was calculated using the software PowerMarker v3.25 [54]. Marker positions are in order to positions of 5'-nucleotides of upstream primers for microsatellite markers or the direct position of the SNP. In Build3.1 several discrepancies in the sequence assembly were discovered. Discrepancies to the refined marker order are highlighted in yellow. Comparative positions in HSA36.3 were assigned by BLAST search of marker sequences in the bovine whole genome assembly Btau4.0 to identify the nearest gene locus on BTA18 and locating this gene locus in HSA36.3 using NCBI Map Viewer [34]  Click here for file

Genes (20): CAPN12, FXYD5, PDCD5, CALM3, LILRB3, C19orf47, NLRP13, NECTIN2, HAMP, ZNF418, BCAT2, BCKDHA, CACNG6, GPATCH1, TNNI3, NOVA2, ZNF579, LSM14A, CDH1, PEPD
Column: 1471-2156-10-50-S1.xls-Marker_Positions-comparative_locus_in_HSA_Build36_3

Paper: PMC2753619
